Gene lists read by software from the paper's tables and supplementary files (Rummagene). Names were converted to human gene symbols, whatever the organism studied; row order is not kept.

Genes (20): ANK2, COL11A1, CSMD3, DNAH9, FAT3, FLG, KRAS, LRP1B, MUC16, NAV3, PCDH15, PCLO, RYR2, SPTA1, TP53, TTN, USH2A, XIRP2, ZFHX4, ZNF536
Column: pone.0335788.s002.pdf-2-0

Genes (413): ABHD2, ABHD4, ABL1, ACP1, ACTG1, ADAMTSL1, ADCY10, AFAP1L1, AFP, AKT1, AKT2, AKT3, ANGPTL2, ANGPTL4, ANKRD13C, ANXA2, ANXA5, APOBEC3G, AR, ARHGDIA, ARHGDIB, ARHGEF7, ATF2, ATF4, BAD, BAG1, BAG4, BAK1, BAX, BCAR1, BCL2, BCL2L1, BCL2L11, BCL2L15, BCL2L2, BDNF, BID, BIN1, BIRC3, BIRC5, BMF, BMP6, BNIP3, BNIP3L, BRAF, BRCA2, BRMS1, BSG, BST2, BUB1, BUB3, CALR, CASP10, CASP2, CASP3, CASP6, CASP8, CASP9, CAV1, CBL, CCAR2, CCDC178, CCDC80, CCN1, CCN2, CCN6, CCND1, CCR7, CD151, CD24, CD36, CD44, CD63, CDC25C, CDC42, CDCP1, CDH1, CDH2, CDH3, CDK1, CDK11A, CDK11B, CDKN1A, CDKN1B, CDKN2A, CDKN3, CEACAM1, CEACAM3, CEACAM4, CEACAM5, CEACAM6, CEACAM8, CEBPB, CEMIP, CFLAR, CHEK2, CLDN1, CLU, COL13A1, COL4A2, CPEB2, CPT1A, CRABP2, CRIPTO, CRYAB, CRYBA1, CSK, CSNK2A1, CSPG4, CTBP1, CTNNA1, CTNNB1, CTNND1, CTTN, CXCL12, CXCL8, CXCR4, CYCS, DAP3, DAPK1, DAPK2, DLG1, DOCK1, DYNLL2, E2F1, EDA2R, EDAR, EDIL3, EEF1A1, EEF2K, EGF, EGFR, EHMT2, EIF2AK3, ELANE, ELK1, ENDOG, EPHA2, EPHB6, ERBB2, ETV4, EZH2, EZR, F10, F3, FADD, FAS, FASLG, FASN, FBLIM1, FER, FGF2, FN1, FOXA1, FOXC2, FOXO3, GDF2, GKN1, GLI2, GLO1, GLUD1, GNE, GRHL2, GSK3B, HAVCR2, HGF, HIF1A, HK2, HMCN1, HMGA1, HMOX1, HRAS, HSP90B1, HSPB1, HTRA1, ID2, IFI27, IGF1, IGF1R, IKBKG, IL6, ILK, INHBB, IQGAP1, IRF6, ITGA2, ITGA3, ITGA4, ITGA5, ITGA6, ITGA8, ITGAV, ITGB1, ITGB3, ITGB4, ITGB5, ITPRIP, JUP, KDM3A, KDR, KL, KLF12, KRAS, KRT14, LAMA3, LAMB3, LAMC2, LATS1, LDHA, LGALS1, LGALS3, LMO3, LPAR1, LRP1, LTB4R2, LTF, MAD2L1, MAOA, MAP2K1, MAP2K2, MAP3K1, MAP3K7, MAPK1, MAPK11, MAPK3, MAPK8, MAVS, MCL1, MDM2, MET, MGAT5, MMP11, MMP13, MMP2, MMP9, MNX1, MSLN, MTA1, MTDH, MTOR, MUC1, MYBBP1A, MYC, MYH9, MYO5A, NDRG1, NFE2L2, NGF, NKX2-1, NOTCH1, NOTCH3, NOX4, NQO1, NRAS, NTF3, NTRK1, NTRK2, NTRK3, OCLN, OGT, OLFM3, ONECUT1, PAK1, PAK2, PAK3, PAK4, PARP1, PBK, PCNA, PDCD4, PDCD6IP, PDGFRB, PDK4, PDPK1, PHLDA2, PIK3C2B, PIK3CA, PIK3CB, PIK3CG, PIK3R1, PIK3R2, PIK3R3, PIN1, PIP5K1C, PITPNC1, PLAT, PLAU, PLAUR, PLG, PLK1, PPARG, PPP1R13B, PPP2CA, PPP2R1A, PPP2R2D, PPP2R5A, PRDX4, PRKACA, PRKCA, PRKCI, PRKCQ, PRKD1, PRP4K, PTEN, PTGS2, PTHLH, PTK2, PTK2B, PTK6, PTPN1, PTPN11, PTRH2, PXN, PYCARD, QSOX1, RAC1, RAC3, RACK1, RAD9A, RAF1, RANBP9, RB1, RBFOX2, RBL2, RELA, RHOA, RHOB, RHOC, RHOG, RHOQ, RIPK1, ROCK1, RPS6KA3, RPS6KB1, S100A4, S100A7, SATB1, SCRIB, SDCBP, SERPINA1, SERPINB1, SERPINE1, SESN1, SESN2, SESN3, SETD2, SFN, SFRP1, SH3GLB1, SHC1, SIK1, SIK2, SIRPA, SIRT1, SIRT3, SIRT6, SKP2, SLC2A1, SLC39A6, SLCO1B3, SMAD4, SMAD7, SMARCE1, SNAI2, SOD2, SP1, SPHK1, SPIB, SPINK1, SPP1, SRC, SRSF3, STAT3, STK11, STK38, TAGLN, TFDP1, TGFB1, THBS1, TIAM1, TIMP1, TLE1, TLE5, TLN1, TLR3, TNC, TNFRSF10B, TNFRSF12A, TNFRSF1A, TNFSF10, TP53, TP63, TP73, TPM1, TRAF2, TRIM31, TSC2, TSG101, TUBB3, TWIST1, UBE2C, VEGFA, VPS37A, VTN, XAF1, XIAP, YAP1, YWHAZ, ZBTB7A, ZEB1, ZEB2, ZNF304, ZNF32
Column: pone.0335788.s004.xlsx-Sheet1-Table_S1_The_list_of_434_anoikis-related_genes_ARGs

Genes (39): ANGPTL4, BIRC5, BUB1, CAV1, CDC25C, CDK1, CDKN3, CEMIP, DAPK2, E2F1, HMGA1, ITGA8, ITGB4, ITPRIP, KL, KRT14, LAMB3, LDHA, MAD2L1, NTRK2, NTRK3, PAK1, PBK, PCNA, PHLDA2, PIK3R1, PLK1, PPARG, S100A7, SESN1, SLC2A1, SLCO1B3, SPIB, TIMP1, TRAF2, TUBB3, TWIST1, UBE2C, ZEB2
Column: pone.0335788.s005.xlsx-Sheet1-Table_S2_The_univariate_Cox_regression_analysis_identified_statistically_significant_anoikis-related_DEGs_P_0_05_hazard_ratio_1

Genes (35): BCL6, CCR7, CD27, CD28, CD38, CD44, CD69, CD8A, CD8B, CTLA4, CXCL10, CXCR3, EOMES, FASLG, GNLY, GZMA, GZMB, GZMH, GZMK, HNF1A, ICOS, ID3, IL7R, LAMP1, PDCD1, PRF1, SATB1, SELL, SLAMF6, SLAMF7, TCF7, TIA1, TNF, TNFSF14, ZAP70
Column: pone.0335788.s006.xlsx-Sheet1-Table_S3_The_gene_set_related_to_the_Cytotoxicity_and_Progenitor_exhaustion_function_of_T_cells

Paper: PMC12585065
